Paper: PMC7961455
Source: Rummagene, which extracts columns of genes from supplementary tables. Genes are given as human symbols even where the study used another organism, and not in the table's order.

Column: ijms-22-02622.nxml--Gene
Caption: evasion of growth suppressors, and tumor-promoting inflammation. The overlapping 55 genes are listed in **Table 2**  Top fifty-five genes differentially expressed when comparing normal and tumor samples across the ten most common tumor types in RNA-seq and gene array datasets. Fold change over one corresponds to higher expression in tumors, and fold change below one corresponds to higher expression in normal specimens (highlighted in grey)RUVBL2TMSB10RPN1CHPF2CERS2SH3BGRL3APRTIRAK1SEC61A1PSME2SPASTDNASE1L1PGLSDIRAS3ECHDC3PDE8BPCDH9PEG3PKNOX2CXCL12PHYHIPGPM6AFHL1DPTC7AOX1ADH1B
Genes (28): MAGOHB, SPP1, SNRPB, RPN2, TOP2A, CCNB1, ENO1, SNRPF, NCAPG, TK1, KNOP1, BUB1B, CENPN, CCNB2, TTK, CKAP2, MELK, KPNA2, CENPA, ZWINT, HMMR, NEK2, NEIL3, CENPU, KIF20A, DTL, PRC1, ASPM

Column: ijms-22-02622.nxml--Gene_1
Genes (27): IRAK1, SH3BGRL3, DPT, PKNOX2, DNASE1L1, DIRAS3, PSME2, C7, TMSB10, PDE8B, CXCL12, CHPF2, FHL1, RUVBL2, ADH1B, PGLS, GPM6A, RPN1, SEC61A1, CERS2, PEG3, ECHDC3, AOX1, PHYHIP, SPAST, PCDH9, APRT
